Paper: PMC5634225
Gene lists read by software from the paper's tables and supplementary files (Rummagene). Names were converted to human gene symbols, whatever the organism studied; row order is not kept.

Column: medscimonit-23-4705.nxml--Gene_symbol
Caption: obtained 830 mRNAs associated with survival time; the threshold was p<0.05, as shown in **Table 2**  mRNAs associated with AML survivalRisky mRNAs (top 20)POLR3CTULP2CIRBPWNT7AFARS2HSBP1L1SPATA24GTSF1LOC150197PRR4ZSCAN16tAKRTMCO6GLRA1KCNQ5CCDC61METRNHIST2H2BFRTN4RPKP3Protective mRNAs (top 20)SPICZBTB2VCAM1AMPD1SOX9CXCL10MOCS1CXCL12SDC3SDC1FER1L4TRIM25EBF3CDH15CD163L1IGF1ADAMTS9C10orf81ZCCHC24CCL18
Genes (37): ADAMTS9, TRIM25, CXCL12, CCL18, WNT7A, TMCO6, CCDC61, EBF3, H2BC18, TULP2, SDC3, AMPD1, METRN, CIRBP, ZSCAN16, MOCS1, POLR3C, GTSF1, RTN4R, HSBP1L1, SPIC, PLEKHS1, ZCCHC24, ZBTB2, VCAM1, CDH15, CXCL10, KCNQ5, SPATA24, SOX9, FARS2, SDC1, PKP3, GLRA1, PRR4, IGF1, CD163L1
